Gene lists read by software from the paper's tables and supplementary files (Rummagene). Names were converted to human gene symbols, whatever the organism studied; row order is not kept.

Genes (45): EIF2S1, CAPN2, BID, CASP7, ATF6, RIPK1, BCL2, CAPN1, FADD, BCL2L1, TRADD, MAFA, DIABLO, BAX, TRAF2, CASP10, MAPK9, CASP12, DDIT3, MAPK8, PDX1, BAK1, XIAP, DNAJC3, CASP8, ITPR1, XBP1, DAXX, MAPK10, CRADD, TP53, ATF4, EIF2AK3, CASP3, MDM2, ERN1, FAS, MAP3K5, INS, CASP9, TNFRSF1A, CASP6, MAPK14, APAF1, CYCS
Column: 12859_2018_2519_MOESM1_ESM.xlsx-Sheet1-Table_S1_Genes_used_in_cellular_condition_i_e_healthy_or_T2D_prediction
Caption: the two groups of cells [42, 43]. Overall, 45 genes were selected (Additional file **1**)  Table S1. Genes used in cellular condition (i.e. healthy or T2D) prediction. (XLSX 10 kb)

Genes (17): BAX, DDIT3, XIAP, TNFRSF1A, MAPK10, MAFA, CAPN2, XBP1, DNAJC3, CYCS, DIABLO, EIF2S1, ATF4, INS, MDM2, PDX1, ATF6
Column: 12859_2018_2519_MOESM1_ESM.xlsx-Sheet1-Unnamed_1
Caption: the two groups of cells [42, 43]. Overall, 45 genes were selected (Additional file **1**)  Table S1. Genes used in cellular condition (i.e. healthy or T2D) prediction. (XLSX 10 kb)

Genes (25): PDX1, DIABLO, ATF4, EIF2S1, BCL2L1, MDM2, INS, XIAP, CYCS, CAPN1, MAPK10, BAX, DDIT3, XBP1, CRADD, ATF6, MAPK8, TNFRSF1A, FADD, DNAJC3, MAFA, DAXX, CASP6, CAPN2, MAPK9
Column: 12859_2018_2519_MOESM1_ESM.xlsx-Sheet1-Unnamed_2
Caption: the two groups of cells [42, 43]. Overall, 45 genes were selected (Additional file **1**)  Table S1. Genes used in cellular condition (i.e. healthy or T2D) prediction. (XLSX 10 kb)

Genes (31): CAPN2, ATF6, DNAJC3, MAPK10, DDIT3, EIF2S1, ATF4, CASP8, TP53, PDX1, CASP7, TNFRSF1A, XIAP, CRADD, DAXX, BID, APAF1, MAFA, CYCS, MAPK9, XBP1, MDM2, BCL2L1, BAX, CASP6, MAPK14, CASP10, INS, CAPN1, MAPK8, DIABLO
Column: 12859_2018_2519_MOESM1_ESM.xlsx-Sheet1-Unnamed_3
Caption: the two groups of cells [42, 43]. Overall, 45 genes were selected (Additional file **1**)  Table S1. Genes used in cellular condition (i.e. healthy or T2D) prediction. (XLSX 10 kb)

Paper: PMC6311914
